Source: Rummagene, which extracts columns of genes from supplementary tables. Genes are given as human symbols even where the study used another organism, and not in the table's order.

Genes (5): ERBB2, ALK, RET, MET, KRAS
Column: cci-9-e2500093.nxml-TABLE_2-Gene

Paper: PMC12487657
